Paper: PMC12018770 (part 1 of 2)
Gene lists read by software from the paper's tables and supplementary files (Rummagene). Names were converted to human gene symbols, whatever the organism studied; row order is not kept.

Column: MCO2-6-e70156-s001.xls-16593-Prey; MCO2-6-e70156-s002.xlsx-Sheet3-PreyGene
Genes (779): RAB1A, SLC25A5, SNCA, HSPE1, LSAMP, SF1, PRDX5, STX1A, GRHPR, RAB7A, IDH1, OMG, ECHS1, DNM1, VTA1, COX5B, OXR1, SLC25A12, PYGM, PPIA, GSTM2, ACTR3, PPA2, NUDC, PSAT1, TF, PTPA, GNB5, NSFL1C, ALDH5A1, THY1, GJA1, MGST3, GSTO1, GLUL, AKR1A1, GPM6A, GNAI2, DSC1, FKBP2, SV2A, S100B, PEPD, VIM, WDR44, CFH, TOMM70, MAP1B, PKP1, DLST, ACTBL2, TPT1, VAT1L, PFKM, ACO1, DPYSL2, ACAT1, DLG4, GOT1, UCHL1, NFASC, CADM2, PALM, NIT2, TRIM2, ME3, ETHE1, HBD, SYN1, CNDP2, PTGR1, HSPA4, PREPL, CRIP2, SNCG, NEGR1, SORD, ATP1B1, VCP, IDH2, PDHA1, IMPA1, COL18A1, KCNAB2, ERP44, HSPA12A, PPP1R7, PRRT2, UFM1, TPI1, C1QC, CAMKV, ERI3, SELENOW, PGAM1, TKT, ATP6V1B2, PFN1, BDH2, SEPTIN5, PGM3, DDX6, S100A11, LGI3, KHSRP, AMPH, MAP6, ETFB, SNAP91, SERBP1, COA6, FASN, CAMK2A, TOLLIP, PLLP, DCLK2, MCCC2, ACTB, HNRNPAB, PACSIN1, PSMA2, MAPK3, PTGES2, NDUFS5, HK1, EPB41L3, SELENOM, CAPZA1, NSF, CDC37, UQCRH, SLC1A3, LYZ, MAP2K1, NIPSNAP2, DLAT, CMBL, L1CAM, RNH1, ATP6V1A, NT5C2, GYG1, PDCD5, ATP5PO, AP1G1, CNTN1, WDR13, SELENBP1, SLC3A2, NUDT3, AP1M1, AGAP3, FBXO22, MDH2, RPSA, ATP5F1A, ACTR1A, NDUFS6, CFL1, CAPNS1, STX1B, HSP90AA1, CSTB, CAP1, EFHD2, C11orf68, SPTBN2, EPS15L1, ARPC3, HNRNPM, PAICS, CORO1C, TPM4, GOT2, CADM3, IVD, SH3GL3, RAB10, SLC6A11, APOE, ARG1, TLN1, EEF1G, CRAT, SGIP1, ATP6V1H, TGM1, PCBD1, ENO2, PPP2R1A, APOA1, PKM, PLD3, MARCKSL1, MIF, SYN2, JUP, NRGN, RPH3A, MAOB, METTL26, ANXA6, NUDT21, UQCRC2, GMFB, CYRIB, ADD3, BAIAP2, DUT, LAMB1, MAT2B, CCS, CORO1A, ACP1, NNT, SLC1A2, NDUFS3, ETFA, LGALS7, COX5A, MT-CO2, GNG7, TAGLN2, RPS25, TAGLN3, UBA1, PFDN6, RHOB, CPPED1, SLC17A7, ALAD, CAPN1, RTN3, GNG2, SH3GLB2, SEMA7A, CA2, ATP2B2, CORO2B, SRSF1, PSD3, NAGK, PHB1, PKD2L1, NRCAM, PRDX2, CYCS, CBR3, COL1A1, BLVRB, COX7A2, RPL9, UQCRFS1, ALDOA, TRIM21, RAB2A, FTH1, MECR, PRNP, PGK1, EPDR1, SCRN1, PRDX3, AAK1, SYNCRIP, FGA, GSTM3, MAP1LC3A, MT3, DBI, RAB21, WDR1, SH3GL2, DCLK1, VDAC2, BIN1, ATP5PB, HSPD1, FN3KRP, RPS3, GPHN, RPL12, POF1B, TGM3, ATP5PF, GDI2, STXBP1, TAGLN, DCD, CISD1, GNAQ, NCDN, CDC42, PHGDH, GFAP, CAPZA2, SPRR4, GLRX, ILF2, PRPSAP2, TXN, FGB, ACLY, HIBCH, CRYL1, DLG1, AHCYL2, SOD2, C1QB, PYGB, ME1, RALA, DMTN, STX7, GPX1, WARS1, GNG3, CBR1, MAPT, HEPACAM, PSAP, SEPTIN9, AP2M1, CSRP1, ATP6V1E1, COX6C, SPTBN1, RPS3A, STMN2, TMOD2, SUB1, COL1A2, NCCRP1, HIBADH, PDHB, TWF2, SBSN, VSNL1, HADH, PNPO, PADI2, GPX4, NT5DC3, DPYSL3, SIRT2, RAB5A, BTBD8, SRGAP3, GSTM4, NDRG2, AKR1B1, NCAM2, DLG3, CEND1, RAB3D, YWHAQ, OSBP, PPP5C, ARRB1, PLEC, SRI, ME2, MT1F, CYB5R3, FAHD1, HSD17B4, DSTN, SLC25A11, VDAC3, MGLL, ALB, A2M, GAP43, COX6B1, LHPP, TPM3, MAP2, MPI, PGP, CPLX2, PNP, HBG1, GBA1, NDUFV2, GNAO1, S100A9, OGDH, UBE2M, PPIB, ATIC, AMT, SEPTIN8, MOG, GPD2, PDXK, SH3GL1, SULT4A1, CRMP1, SKP1, PGD, ARHGDIA, GATM, DNAJC6, NADK2, CLTC, G6PD, C3, GATD3, HRNR, KIAA0513, ATP2B1, CAND1, HSPA2, FSCN1, AHCYL1, PAM, GAS7, PCYOX1, NEFM, GPI, MACROD1, YWHAG, PPA1, PEBP1, PFN2, HSPA9, ATP1B2, LGALS1, RAB5B, AP2B1, OLFM1, NARS1, BCAS1, SLC25A4, ACTR1B, RAB5C, CASP14, GLOD4, RAB4B, SOD1, PPP3CB, ARPC2, SEPTIN11, SRP14, FAM162A, MRAS, FLG, PCCA, AHNAK, TUBB4B, AP3D1, MTSS2, PFKL, RIDA, ABHD10, GSK3A, OAT, TBCA, PIP4K2A, SYT1, SLC1A4, LRRC47, CYC1, CKB, EEF1D, DBNL, MTARC2, PIP, ATP5MK, RTN1, SLC30A3, HP, TPPP, PURA, CCT3, TUBB4A, DBN1, DLD, GPD1L, CTTN, HGS, CLTB, CNRIP1, AP3M2, LGI1, AHCY, SEPTIN3, ATP2B4, SRM, STX12, HSP90B1, CCT8, SNAP25, GSR, EIF4B, NIT1, FABP3, HAPLN2, UBE2L3, GDI1, AK3, SYT7, PSMA6, GAPDH, PCCB, ATP5F1D, CD81, FAIM2, NDUFB9, CACYBP, ATP1A3, DPYSL4, ATAD3A, ISOC1, FKBP4, FGG, AQP4, GRB2, NCAN, PPT1, ACOT7, PLP1, KTN1, ATP1A1, YWHAH, MAT2A, NAPB, ISOC2, TSN, LANCL1, AUH, TST, ERICH3, PPP3CA, CRYZ, ALCAM, ANXA11, HSPA4L, OLFM3, ECH1, ANXA1, CCT4, FN3K, HINT1, NDUFV1, AP1B1, CS, GDAP1, B2M, ACTG1, CLU, AP2A1, ACBD7, TBC1D24, AK1, VAPA, CALB2, ALDH9A1, FLG2, SNCB, TUBA4A, BCAT1, PDE1A, ACO2, DYNC1LI2, ANK2, HBA1, CAP2, GNB2, MCTS1, MAPRE3, TBCB, CAPG, PEA15, TIPRL, AAMDC, QDPR, GNAI1, CTSZ, DCXR, ATP1A2, PRDX6, MSN, PTPRZ1, HSPA5, PRSS3, HNRNPL, SYNJ1, FH, PHYHIPL, S100A8, HNRNPR, RPL4, CST3, RPS5, BSN, HPRT1, NPTX1, RAB14, YWHAE, H4C1, BASP1, MBP, MAG, ADD1, CAT, ERP29, OPA1, FABP5, ENSA, TPP1, ACADVL, OTUB1, ATP5F1B, DHX9, PGM2L1, PARK7, HSPH1, YWHAZ, RDX, S100A16, UGP2, CHID1, EEF2, MARCKS, GSN, HLA-C, VAT1, TMSB10, CA1, NME1, ALDH4A1, LGALSL, GPM6B, ALDOC, FLNA, ADAM23, HBB, MAP1A, PITPNA, NDUFS1, PHYHIP, CFL2, GSTM1, S100A14, SEPTIN7, GFER, ACAT2, KBTBD11, MTPN, CMC4, HMGCL, AKR7A2, HSPA8, APMAP, RTN4, CTSD, ICAM5, TUBB8, APEX1, ALDH1L1, PPM1H, NDUFA7, FLOT1, PICALM, ATP5MG, UQCRC1, PLCB1, CRKL, HNRNPC, ARPC1A, FBXO2, AP2A2, LTA4H, AGL, ASPA, GNPDA1, ATP5IF1, YWHAB, ATP6V1C1, KPLCE, SYNPO, AKAP12, STMN1, LASP1, CAPN2, GLO1, PAFAH1B2, PCBP1, BCAN, NPEPPS, VDAC1, CPE, NCAM1, RAP1A, DSP, SPTAN1, CP, PRDX1, SRSF3, CAPZB, ATP6V1G2, CZIB, DLG2, ANXA7, ATP6V0D1, SCCPDH, EEF1A2, GSTP1, WDR45B, BLVRA, ALDH2, NDUFS2, AIFM1, ADD2, RAP1B, TPPP3, ASRGL1, SRSF7, GANAB, ATP8A1, MAPRE1, HPX, APP, HINT2, ENO1, CTSB, RABL6, PGM1, DPYSL5, DDAH1, GNB1, RAB18, MAP4, IGSF8, RAB6B, RAN, ATP5F1C, MDH1, CCT2, SEPTIN6, HSPB1, ATG7, DCTN2, MAPK1, SCAI, KCNV2, UGGT1, PSMB5, PHB2, PSMA5, TUBB3, ACYP2, HNRNPK, PTPN11, P4HB, STIP1, ANXA5, NQO2, NEFL, ACTR2, EEF1B2, NDRG4, SYP, HEBP1, PTGDS, PRKAR2B, HNRNPA3, TALDO1, PCSK1N, PSMA1, SFXN1, HSP90AB1, ATP6V0A1, PPM1A, ALDH7A1, RPS28, PLCD1, RAB8B

Column: MCO2-6-e70156-s001.xls-16593-PreyGene
Genes (781): MSN, DPYSL4, CYB5R3, SLC3A2, STMN2, NCDN, PLP1, DHX9, A2M, ERI3, PSMA1, AKR7A2, CADM2, RAB14, NCAM1, NFASC, COL1A2, TUBB3, PIP, FN3KRP, PREPL, EPS15L1, SULT4A1, CRIP2, MAPK3, LGALS7, GPHN, TPP1, AP3D1, ATP6V1E1, ATP5F1D, PFN2, STX1A, TSN, TKT, NDUFS2, HSPB1, MAT2A, MPI, AAMDC, METTL26, DCTN2, PCSK1N, GLO1, KCNAB2, HSPA4, HBG1, FASN, CTSD, UCHL1, EEF2, LASP1, SLC30A3, IDH2, PLCD1, GPM6B, RABL6, SRP14, ACBD7, MTARC2, SIRT2, CKB, CORO1A, TPM3, HINT2, ASPA, WDR45B, ISOC2, SH3GL1, SEPTIN7, RDX, PPP3CB, AP2B1, BAIAP2, MIF, EEF1B2, SEPTIN3, SPTAN1, FGA, TUBB4B, HPRT1, HNRNPK, AGAP3, NUDT21, GATM, FLOT1, SCRN1, H4C1, ATIC, SELENOW, HPX, ETFA, FBXO22, GNG3, FAM162A, PDXK, WDR13, DPYSL3, AP2M1, NRCAM, GPD2, ALDH4A1, PHYHIPL, CEND1, PHGDH, HBB, PTPA, ACTB, HADH, OLFM3, CALB2, UQCRH, AHCYL2, COX5A, CRYL1, IDH1, ACTR1A, COL1A1, WDR44, VDAC1, SYNCRIP, PRNP, RAB8B, NUDT3, NDRG2, SYT7, RPS3, DCLK1, SRM, BASP1, SLC1A2, ME1, AKR1B1, DLAT, VSNL1, YWHAE, PDHA1, DLG3, DPYSL2, PRDX3, STIP1, FAHD1, HINT1, PPP2R1A, SOD1, PEDS1, TAGLN, AK1, APMAP, COL18A1, ECH1, GSN, SPTBN1, MECR, CFL1, PCYOX1, PSMA5, NME1, ACP1, NQO2, MAP4, PPIA, CCT8, NCAM2, UQCRFS1, PGM2L1, PCCB, PCCA, VCP, TUBB8, S100A14, PKD2L1, ETHE1, SRSF3, NCCRP1, ATP5IF1, AK3, NDUFV1, PHB2, CMC4, MDH1, TST, TPT1, GATD3, SNCB, HSPE1, ACO2, AHNAK, MGST3, ARPC3, MCCC2, B2M, CNDP2, HSPA5, ATP6V1G2, GPI, RAB3D, HSPA9, AGL, PTGR1, FKBP4, NIT2, SH3GL3, CAPG, MBP, PAM, QDPR, PGAM1, RAB5B, NPEPPS, AP1G1, ACTR3, HEBP1, SNAP25, YWHAQ, CTTN, SEPTIN8, ATP6V0A1, RTN1, CHID1, RAB5A, MAP2, ATP5F1A, CORO2B, PDE1A, ATP1A1, BCAT1, CZIB, HNRNPAB, BTBD8, DBI, FLG, PPA1, MAPRE1, MT1F, CAPZA1, AHCYL1, DLG4, MTPN, RPS5, PRRT2, MARCKSL1, PALM, OPA1, S100A8, FBXO2, PGM1, PEPD, PFDN6, HAPLN2, ATP5F1B, C11orf68, NDUFS3, ACO1, MOG, DSC1, SPRR4, ICAM5, HEPACAM, DBNL, GNAO1, GNB2, CYC1, EPB41L3, GSTM1, TPI1, ARPC2, GPD1L, NCAN, ATG7, ERICH3, ATP6V1C1, SLC25A12, DCXR, STX7, ME2, DLG2, CADM3, RAB21, SRSF7, PCBP1, KTN1, PGP, NDUFS6, SRSF1, ETFB, FAIM2, LGI1, CCT3, OLFM1, GANAB, TAGLN2, L1CAM, PPP5C, RAB4B, NUDC, CCS, ADD2, ANXA7, GNAI2, AP1M1, BLVRB, MAP6, ILF2, ATP1A3, CS, CDC42, FLG2, GJA1, NARS1, APOA1, LHPP, KCNV2, UBE2L3, SLC25A5, NIT1, PSD3, GLRX, PRDX6, NPTX1, SEPTIN11, CFL2, RAB2A, RHOB, RPL9, ALDH5A1, CPLX2, NDUFS1, NADK2, FGB, MAP2K1, G6PD, LYZ, CTSZ, MAG, HSP90AA1, CRYZ, RAB18, RTN4, DLD, C1QB, ATP6V1H, NDRG4, STXBP1, MAP1B, DPYSL5, RAB10, PSAP, PSMB5, OTUB1, WARS1, SEMA7A, SLC25A11, PKM, GDI2, HRNR, ATP1A2, TLN1, BSN, GFAP, TAGLN3, PYGM, CAP1, SORD, SNCA, COX6B1, SNCG, SBSN, SGIP1, ATP6V0D1, COX7A2, HSPD1, MARCKS, PEA15, RAP1B, PPM1H, AQP4, APP, GOT1, MT-CO2, ARRB1, PGK1, AAK1, GPX1, GPX4, NEFL, PPP3CA, ATP5PF, SKP1, UGGT1, RPSA, SYN2, PRSS3, GSTO1, NDUFS5, TWF2, CYCS, EEF1D, ACTR2, TOLLIP, DSTN, ARG1, DSP, CORO1C, CA2, SERBP1, GNB1, PHYHIP, ATP5PO, GMFB, SCCPDH, GSR, ANXA6, GLUL, ADAM23, RAB1A, PFKM, CA1, JUP, SELENBP1, NDUFV2, WDR1, SH3GLB2, CAPN1, DDX6, MACROD1, CAT, RPS3A, GFER, KIAA0513, HNRNPM, PEBP1, S100B, TXN, SYN1, ATP5MK, UQCRC1, RPL4, TALDO1, PTGDS, LGI3, ACTG1, AP2A2, DCD, RTN3, CAPN2, SOD2, STMN1, HP, EIF4B, TPM4, ALDH7A1, FKBP2, MAP1A, MAP1LC3A, S100A16, PPT1, ATP2B1, PTPRZ1, NSF, TUBA4A, RAB7A, PNP, AP2A1, CST3, P4HB, VAPA, PGM3, ATP5PB, PSAT1, ISOC1, MAPT, SF1, PHB1, CAPZB, HNRNPA3, HIBADH, DUT, PPP1R7, YWHAB, OGDH, COX5B, CCT4, FH, LTA4H, OSBP, NRGN, AP1B1, PLD3, SCAI, RPH3A, LGALS1, C3, RIDA, PAFAH1B2, TPPP, TRIM2, SV2A, ACTR1B, GNAI1, ALCAM, CRKL, EEF1G, CRAT, PTGES2, NDUFA7, PITPNA, PGD, ACAT1, LANCL1, RAN, MRAS, ACLY, AKR1A1, VAT1L, GBA1, OMG, GNB5, SYT1, PRDX5, SEPTIN5, HNRNPL, MDH2, PLEC, NT5DC3, SRGAP3, CSTB, GNG7, EEF1A2, ACYP2, CPE, TRIM21, PSMA6, ALDH9A1, CD81, NNT, ANK2, PAICS, ENO1, ALDH1L1, TBC1D24, CSRP1, CTSB, ATP5MF, MAOB, GSTM3, CAPNS1, ALB, RPS28, TOMM70, DNAJC6, HSPA2, EFHD2, CYRIB, SLC17A7, CLU, CFH, SH3GL2, NEFM, SEPTIN6, ACTBL2, ARPC1A, TMOD2, VTA1, FABP5, NT5C2, PYGB, NDUFB9, NSFL1C, ADD1, CNTN1, GSK3A, KPLCE, HGS, GRHPR, COX6C, OAT, ATP2B4, ATP5MG, YWHAZ, FLNA, CMBL, BCAS1, S100A9, ASRGL1, EPDR1, CCT2, HIBCH, SRI, ANXA11, ACADVL, AKAP12, SYP, CPPED1, KBTBD11, STX12, PRPSAP2, FGG, AMPH, OXR1, SNAP91, GYG1, HSP90AB1, DLST, HBA1, SLC25A4, PKP1, ATP5F1C, ATP6V1A, HSPA4L, NAPB, PNPO, GSTP1, CISD1, PFN1, GPM6A, GSTM4, TUBB4A, IMPA1, MCTS1, SLC6A11, CAMKV, DYNC1LI2, PLLP, GRB2, UBA1, RAP1A, PACSIN1, CAMK2A, SYNPO, BCAN, ANXA5, HNRNPR, SELENOM, PFKL, CBR1, MAPRE3, HSPH1, THY1, CAP2, ARHGDIA, NAGK, GAPDH, ANXA1, BDH2, ECHS1, ERP29, CDC37, ME3, ATP2B2, AUH, UGP2, ENO2, IGSF8, NIPSNAP2, TIPRL, POF1B, ENSA, GAP43, LGALSL, DNM1, ERP44, BLVRA, ADD3, TBCA, ATP1B1, CNRIP1, SLC1A4, ATP1B2, PDHB, PRDX1, CLTB, RPS25, HSPA12A, UFM1, VDAC3, TPPP3, GSTM2, PLCB1, CACYBP, IVD, MTSS2, HSP90B1, ACOT7, RAB5C, ABHD10, AP3M2, CLTC, ALDOC, BIN1, ATP8A1, DCLK2, PTPN11, GNG2, VAT1, COA6, DDAH1, HBD, PPIB, GNAQ, GDI1, MT3, GOT2, GAS7, SEPTIN9, ATP6V1B2, HLA-C, HSD17B4, UQCRC2, PPM1A, PPA2, VDAC2, STX1B, CRMP1, DLG1, C1QC, PCBD1, SLC1A3, ALAD, MAPK1, CP, FTH1, TGM1, ALDOA, SPTBN2, MGLL, YWHAH, TF, GLOD4, RAB6B, HSPA8, GDAP1, VIM, TMSB10, TGM3, GNPDA1, PICALM, RNH1, CAPZA2, ALDH2, UBE2M, PIP4K2A, PURA, PADI2, ACAT2, SUB1, PRKAR2B, AMT, FN3K, PRDX2, APOE, PDCD5, LSAMP, HK1, FSCN1, APEX1, SFXN1, LAMB1, HNRNPC, HMGCL, FABP3, AHCY, NEGR1, DBN1, AIFM1, SYNJ1, DMTN, PARK7, KHSRP, MAT2B, RPL12, ATAD3A, RALA, S100A11, CASP14, TBCB, LRRC47, CAND1, PSMA2, CBR3, YWHAG

Column: MCO2-6-e70156-s004.xlsx-Protein_groups-Gene_names
Genes (961): C11orf68, ME3, UQCRC2, SELENOW, HBD, S100A11, PRELP, RAP1B, TMT1A, ATP5PB, CAPZA2, MT-CO2, MDH2, DCLK2, C1QC, SRM, MAP4, TXN, FN3KRP, ATP6V0A1, PLP1, SPTBN1, EZR, MTPN, STIP1, DSC1, PIP4K2B, DCTN2, PYGM, TKT, OGDHL, CPNE6, SLC25A5, DLG1, NEGR1, HSPA8, NDUFS1, BCAP31, ADD1, CCT2, PFDN6, GSTM4, NDUFS5, KGD4, HSPA12A, RDX, LDHA, MAPK3, PSAT1, TF, PCCB, GNAI2, FLOT1, STXBP1, PCBD1, WDR1, GNB2, CMBL, SEPTIN7, LDHB, GPD1L, CADM3, ICAM5, AP3B2, GATD3, TALDO1, ASPA, ACOT13, ALB, S100A6, PALM, ATP5PO, PCSK1N, COMT, ATP6V1B2, SH3GLB2, CISD1, MPI, DNAJC6, SNAP91, PHB1, TMOD2, PPA1, SRGAP3, STX12, SAA1, MFF, TMSB10, GOT1, RAB1A, BCAT1, PDCD5, SCCPDH, ISCU, KTN1, AP2M1, FGA, CCT4, HSP90B1, TMSB4X, WARS1, PFN2, TBC1D24, RAP1A, CHCHD7, EFHD2, COX5B, MCCC2, ECHS1, UQCRH, CBR3, DBN1, S100A14, ERP29, BSN, SCAI, NFASC, RPS19, GNG7, ENSA, SNTA1, SELENBP1, APOE, ATP5F1B, ACTN2, AP2A1, SUCLG1, PCMT1, GSTM2, PSMB2, SEPTIN8, NDUFA8, BDH2, ALCAM, HSP90AB1, ACTR2, PPAT, CMC4, DUT, HINT1, LYZ, DNM1L, HBB, PSMA5, PAFAH1B2, LASP1, UBE2L3, HSPA5, RAB18, OAT, VAPB, TST, RAB21, DPYSL4, ATP8A1, PDXP, GLRX, ARRB1, ERI3, AHCYL1, CCT3, MAP1LC3A, DNM1, TLN2, RAB3D, RAB5B, SGIP1, PKD2L1, DCLK1, CRIP2, ACTR1B, P4HB, EEF1B2, HLA-C, GSTP1, CNTNAP1, GATM, MT1F, GCDH, MTSS2, SLC1A4, MAG, LANCL1, PTPA, SELENOM, SOD2, S100A9, GDAP1, TPP1, OLA1, TPT1, DPYSL5, NEFM, UFM1, HNRNPC, ISOC2, LGI1, BCAN, TPPP, IVD, SEPTIN4, ASRGL1, ABRACL, RAB2A, EIF4B, GNAQ, AK3, CAPN1, GAS7, ANXA11, EPB41L3, PPA2, AGK, GMFB, CORO2B, CNRIP1, EIF4H, NCAN, FABP5, VCP, OLFM1, DYNC1H1, COX6B1, PACS1, KBTBD11, PSMA6, SPRR4, AARS1, WDR13, AMPH, SIRT2, SRSF7, CAP1, PRPSAP2, PGM2L1, GPX4, FASN, RHOB, SRP14, SEMA7A, MIF, GSTM3, TUBB6, ATIC, PPT1, HEPACAM, RPL23, PRRT2, PSD3, SRSF1, ERICH3, CEND1, ACTR1A, ECH1, PLLP, PGP, ALDH5A1, MARCKSL1, ATAD3A, HGS, ETFA, FH, RAB1B, PPP5C, NDRG2, RTN1, OSBP, FTH1, PDHB, AHSA1, TXNDC17, COL18A1, TWF2, ALDOC, PRDX3, TRIM2, GDI2, G6PD, HDHD3, AKR7A2, AAMDC, GNL1, PADI2, PHYHIP, ATP1A2, AP1G1, NSF, MECP2, GLO1, NDUFS2, CANX, TUBAL3, HSPH1, HIVEP2, PLD3, SEPTIN11, SV2A, DBNL, DLD, NIPSNAP1, CAPZB, NCKAP1, SYN1, TAGLN3, NCDN, SH3GL2, PGD, AGL, GNAI1, MAP6, GNPDA1, RAB7A, NCAM1, SPTBN2, YWHAE, LSAMP, PFN1, VAT1, NIPSNAP2, ESD, ATP5MG, RPL35, LAMB1, STX7, ACO1, IDH3G, RTN4, PRKACB, VDAC1, CAPZA1, TCP1, DDAH1, MARCKS, HSD17B8, LRRC59, SLC6A11, ANXA1, PEA15, PNP, VTA1, CS, BASP1, PPP1R1B, ALDH6A1, APOA1, RAB14, PPM1H, CYCS, ILF3, CAT, CYC1, ALDH4A1, NDRG4, RAP1GDS1, NAPB, CTTN, RAB5C, CTSB, PFKL, H4C1, LGI3, ATP1B2, TLN1, CARMIL2, THY1, RPS5, HNRNPR, DLAT, PURA, ENO2, ACTN1, APP, EPB41L1, FKBP2, NAGK, ENO1, MAT2B, COX6C, COA6, GPI, ATP2B1, HMGCL, UQCRQ, PTPN11, KCNV2, CCT5, HSPA4L, SFXN1, ACLY, HADHB, CZIB, PSAP, CALB2, SYP, NUDT21, BAIAP2, LGALSL, PACSIN1, B2M, ADAM23, PFKM, KCNAB2, AP1M1, ACBD7, ACYP2, HSPA2, RPL9, CTBP1, HNRNPD, AP1B1, HSPE1, NEFL, ALDOA, AIFM1, ARPC2, PGM1, S100B, SYNJ1, PRKAR2B, MAT2A, RTN3, CYRIB, CD81, L1CAM, GPM6B, CHID1, TUBB8, DLG3, VCAN, TGM3, UBA1, MAP2, RPS3, DLG4, TUFM, UGGT1, FAHD1, CASP14, WDR45B, ANXA7, ETFB, SLC25A3, YWHAZ, AP2B1, FLG, CACYBP, PDCD6IP, NUDC, DYNC1LI2, ERP44, CDC37, NME1, PPP2R1A, ADD3, BTBD8, DHX9, ATP2B4, AAK1, FAIM2, YWHAB, TTR, GYG1, RNH1, CLTC, HAPLN2, HBG1, DMTN, FLOT2, ANXA6, ALDH9A1, PRNP, PLCB1, CRYZ, CST3, OLFM3, SDHA, STMN1, ATP1B3, ATP6V1H, GJA1, CAP2, PARK7, NQO2, PEBP1, SYNGR3, PPIB, MCTS1, MAPRE3, FBXO22, CCS, SLC25A11, GSN, METTL26, RPS28, FCGBP, RAB4B, RPH3A, TMLHE, RAB3C, ALDH1L1, FSCN1, MAPK1, AGAP3, GDI1, AKAP12, CRKL, EHD3, TPM1, OMG, ACTR3, PTGES2, SOD1, RAB5A, RPL4, PSMA2, ARG1, C3, CDC42, GNB5, CAPG, MSN, NIF3L1, SYNGR1, DSTN, PDXK, BCAS1, YWHAQ, HSPA4, ALDH7A1, SEPTIN5, TUBA1B, NAXE, RAB3A, SCRN1, NUDT3, UCHL1, INA, LAP3, GNA11, ATP5F1D, SPTAN1, STMN2, NRGN, PAK3, CNTNAP2, AKR1B1, CAPNS1, TUBB4A, PDIA3, CORO1C, HSD17B4, CFL2, TOLLIP, SBSN, SLC25A12, CA1, GLUL, EPS15L1, CP, VDAC3, ACAT1, ABAT, GNG2, IDH1, RPS25, HRNR, PIP, ANK2, ATP1B1, SRI, CA2, VIM, RABL6, PDAP1, COX5A, YWHAG, NRCAM, SLC1A3, TPM3, VPS35, SNAP25, CADM2, SCFD1, WASF1, ATP6V1C1, SYNCRIP, C1QB, KPNB1, PPIA, PKM, NAPA, NIT2, COL1A1, SULT4A1, ALAD, MAPT, TPI1, TBC1D10C, PGLS, ARPC1A, QDPR, CRYL1, RPS3A, HPRT1, ETHE1, DNM2, DPYSL3, IDH3A, EEF1G, DECR1, NDUFA9, ATG7, APEX1, RPSA, ACTG1, CCT8, FABP3, PTGR1, KPLCE, PAM, SUB1, NCEH1, WDR44, SYN2, GRB2, NHERF1, PCYT2, ACTN4, SORD, DPYSL2, RPL14, RAB8B, LTA4H, OXR1, GAPDH, TUBB3, PREP, GBA1, AP2A2, LRRC47, RIDA, HK1, PGM3, CNP, COX4I1, CRMP1, PIP4K2A, ATP6V1G2, CEP68, MAP1B, ARHGDIA, ILF2, CAMK2A, EEF1A2, TPM4, DSG1, APMAP, HBA1, CAND1, RAB6B, PDE1A, EPB41L2, CFL1, JUP, SH3GL1, ACTB, STX1A, ATP6V1D, OTUB1, PAICS, PGK1, A2M, SLC25A4, MGLL, HSPA9, LGALS7, AHNAK, MAOB, PSMA1, ME1, NDUFV1, ALDH2, TAGLN2, PSMB5, TBCA, NDUFA7, RAB8A, ATP6V1E1, TUBA4A, CSRP1, PLEC, TNR, PITPNA, AUH, CAMKV, GNG3, SEPTIN3, EPDR1, ATP1A1, FAM162A, TSN, SKP1, NDUFV2, CRYAB, CTSD, PAFAH1B1, DLST, ACP1, ATP1A3, TXNDC12, PCBP1, ME2, CAPN2, SNCB, DDX6, TUBB4B, IMPA1, HSPA1L, SYT7, COX7A2, NCAM2, FLNA, BLVRB, ADH5, NDUFS6, SF1, SNCG, EEF2, CADPS, OGDH, RPS14, S100A8, MOG, HPX, VAT1L, LGALS3, PRDX6, GPX1, FGG, MECR, RAB10, SLC3A2, DCXR, PTPRZ1, HINT2, AP3M2, POF1B, SLC17A7, ARPC3, GSK3A, WASL, ATP5MK, HADH, ACAT2, GPM6A, CPE, CAB39, PICALM, GSTO1, PPP3CA, MACROD1, UBE2M, NSFL1C, MRAS, AHCY, NIT1, GRHPR, PFKP, PPP3CB, HNRNPA3, IDH2, MAPRE1, PRDX5, COL1A2, CCT7, PGAM1, DSP, PNPO, ABHD10, NT5C2, HSPB1, ANXA5, DCD, ATP5F1C, ADD2, NCCRP1, ACTBL2, PTGDS, TAGLN, STX1B, CNTN1, BIN1, PRDX1, HNRNPK, SYT1, SH3GL3, HSPD1, SNCA, ATP6V0D1, NDUFS3, DYNLL1, AP3D1, CNDP2, ATP5IF1, AQP4, NDUFA10, FN3K, FBXO2, GNB1, COPS3, VAPA, S100A16, AMT, CKB, NDRG1, FKBP4, SEPTIN6, MAP2K1, PCYOX1, UQCRFS1, VPS45, AKR1A1, LGALS1, RPS8, MDH1, CFH, GNAZ, TUBB, KIAA0513, PLCD1, MTARC2, SERBP1, SLC12A5, SUCLA2, CYB5R3, OPA1, HP, RAB17, PSMB4, PPM1A, DBI, TTN, PEPD, CSDE1, GLOD4, MPO, TRAP1, RPL12, VSNL1, PRKCG, SDHB, CAMK2B, CTSZ, ABI2, AHCYL2, MT3, ALDH1A1, HNRNPM, ISOC1, TPPP3, MBP, CCDC124, PRSS3, CRYM, GAP43, BLVRA, PKP1, PCCA, GFAP, UGP2, NARS1, HBG2, GSTM1, ATP6V1A, PSMB6, GNAO1, GSR, ACO2, NNT, LHPP, NPEPPS, HNRNPAB, SRSF3, HEBP1, ACADVL, TOMM70, GOT2, AK1, SERPINA1, IDH3B, RUFY3, RALA, ATP2B2, MGST3, EEF1D, ACOT7, IGSF8, TRIM21, CPLX2, ATP5F1A, ITIH3, SYNPO, HSP90AA1, DLG2, NT5DC3, ATP5PF, MAP1A, ALDH1B1, UQCRC1, TBCB, SEPTIN9, PSMB3, PHGDH, TGM1, PDIA6, DDB1, ITSN1, SLC1A2, VDAC2, RPL30, TIPRL, RAN, FLG2, HIBADH, PPP1R7, NDUFB9, TXNL1, PRDX2, YWHAH, GDA, SLC30A3, PREPL, HDHD2, NADK2, HADHA, OXCT1, CRAT, KHSRP, HIBCH, C1QBP, RPL6, CORO1A, ADO, GFER, PHYHIPL, GPD2, HAGH, FGB, CBR1, NPTX1, CLU, PYGB, GPHN, HNRNPL, GANAB, IPO5, PHB2, CLTB, PDHA1, CPPED1, CSTB
